Gene lists read by software from the paper's tables and supplementary files (Rummagene). Names were converted to human gene symbols, whatever the organism studied; row order is not kept.

Genes (320): FANCL, F12, SAMHD1, ZNF189, RNF152, CHL1, TLE4, ZDHHC19, PIK3C2B, RPS6KA4, LIMD2, MCF2L2, FLCN, GSTP1, PLXNB2, RASAL3, SLC8A3, PDLIM2, ICOSLG, SRSF2, CDYL, POLE3, PPP3CB, MYO7B, CSF1R, TPST2, PFKL, PTK2, MOB3A, ZNF606, ID2, TXLNB, RASD1, NAV1, CMTM3, MERTK, EFNB2, MAP2K1, PDGFRB, TCF23, TMEM109, TMEM135, ATP13A2, CCND2, RGS14, ZNF652, AURKB, ETS1, ANKRD30BL, SPPL2B, MEGF6, CORO1C, SNAI1, ZNF529, PM20D2, RFX3, BCL6, AK7, NLRC3, SH3BP2, CD52, CSRP1, SH3BP1, DPY19L3, BANK1, SLCO2B1, RASSF7, CNPPD1, RAB11FIP4, ACD, FMNL3, ESR1, LCK, MYLK2, FLAD1, TNFRSF10A, CDK2AP1, CLEC5A, SLC37A4, NUP62, KBTBD11, ARHGEF9, GRAMD4, CALR, ABCC4, GSN, NOTCH1, NFS1, ST3GAL3, MFGE8, PITPNM1, ALDH16A1, GRK6, PRR7, BCKDK, TPD52L2, ZMAT1, CXXC5, CUEDC1, BCL2L11, DNAAF1, FAM53B, TRPM2, PPFIA1, VDAC1, LIMS2, NT5DC2, BCL9L, WDR59, COL5A1, PPM1F, FKBP4, TSEN15, COG5, MARCKSL1, HSPA9, SH3TC1, SBK1, CXCL8, SCMH1, GLYCTK, CACNA2D2, ZNF559, LITAF, LSM7, IQSEC1, LOC102723996, ZNF577, TNFAIP3, PSME4, RPS6KA1, FZD3, FEZ2, UCK2, AKT3, MELTF, ELK3, LPCAT1, CD82, NKD2, ZCCHC24, SBF1, CD19, RNF19B, DRAXIN, GBE1, ADAM17, RAPGEF3, SLC48A1, UNC79, HOMER2, MED14, OSR2, ZNF780B, SCART1, MBD5, BAZ2B, CEP85, MAMLD1, SEMA6A, MEF2C, TUBA4A, TBC1D10C, CD37, LCN6, DENND3, TMEM106C, IFT81, GBA3, PLCG2, MYO10, S100A1, TK1, UBE2E2, EHD2, DOK4, SELENOW, PTPRB, ITPK1, PGP, TUBA1C, ALDH5A1, XPOT, CALM1, DDR1, TNK2, F13A1, BIRC6, MDFI, ECSIT, WWOX, CORO1B, HMOX2, MAP4K2, SNN, THSD7A, IFITM1, TFDP1, FEN1, WBP1L, ETS2, LILRB1, SLC17A7, BHLHE40, LGR6, FSCN1, PACSIN1, DMD, VAT1, VASP, PHLDA1, TRA2B, RAD50, AMPD3, HSP90AA1, TRIP12, TRIM8, EVI2A, PLEKHG4B, RASAL1, CSRP2, JUND, PWWP3A, RFLNB, VAV3, RGMA, KIAA0040, SCARB1, KLF13, TLL2, MILR1, PLEC, SAMD1, HMGB3, POU4F1, AHSA1, HLX, DBNDD1, ZNF33B, PTPN7, A2M, LGR5, IL16, CELSR3, LARGE2, FBXW7, MT1X, ZNF277, UBL5, GATAD1, PKM, MTHFD1L, FAM43A, ADCY7, DENND5B, GSK3B, EFNB1, DNAH1, PPP1CA, MYL4, CTSH, FGGY, TRABD, PXDN, ZNF594, S100A4, GPT2, SLC27A3, FNIP1, GNG7, GPR68, PTMA, CEP112, GINS3, CDH24, GTSF1L, SIDT1, ALOX5, ATP6V1E2, RIC3, ITGA4, CENPX, CD34, MLC1, MPO, DCTPP1, TUBB4B, LPGAT1, ZMYND11, KAT6B, TRIB3, PSD4, PLK2, SYNGR1, HHEX, MKNK2, IER2, CYTH4, GPR17, ZNF875, TCL1A, LGALS1, ARHGAP29, CYBB, ZNF385A, CMTM4, RETREG1, IRAG1, POLR2L, IER5, PRELID1, GATA3, ZNF649, ZNF70, PTPRK, RTCA, PPP2R5A, INO80C, ALPK1, MS4A1
Column: oncotarget-07-73769-s008.xlsx-Supplementary_table_8-Supplementary_Table_7_Significantlly_differentially_expressed_genes_upon_lnc-RTN4R-1_knockdown
Caption: significant changes for 367 transcripts (241 up- and 126 down-regulated; adj. p-value<0.05; Figure 4B; **Supplementary Table S7**)

Genes (322): SH3BP2, PM20D2, TMEM106C, SNN, A2M, ADAM17, TUBB4B, RNF19B, MILR1, TCL1A, DNAH1, FEN1, TRPM2, PGP, LGR5, ATP6V1E2, CALM1, PRELID1, CACNA2D2, ESR1, F12, RPS6KA4, IL16, PPP2R5A, MERTK, ZDHHC19, CXXC5, ZNF189, MDFI, ALOX5, LILRB1, FZD3, PITPNM1, RGMA, RFX3, PLCG2, MAP4K2, SLC48A1, UNC79, RASAL3, KBTBD11, FAM53B, COL5A1, MELTF, CD82, SLC17A7, MAMLD1, SPPL2B, RIC3, ECSIT, TMEM109, SNAI1, FKBP4, AURKB, ZNF875, ST3GAL3, VAV3, UCK2, NAV1, BCL6, ZNF606, RAD50, POLE3, NLRC3, TRA2B, AKT3, PDLIM2, CYBB, PLEKHG4B, MS4A1, HMGB3, UBL5, DNAAF1, GTSF1L, ITGA4, CD19, ZNF652, CORO1B, PSD4, GSK3B, TRIB3, NFS1, TCF23, MLC1, EHD2, ITPK1, MOB3A, GLYCTK, ID2, SH3TC1, CDH24, PHLDA1, MYO10, CYTH4, TPD52L2, RTCA, MARCKSL1, CCND2, LARGE2, CSF1R, PDGFRB, TBC1D10C, SYNGR1, FLAD1, EFNB2, NOTCH1, NUP62, PTPRB, PTK2, SIDT1, GRK6, BCL2L11, FEZ2, PTMA, PPFIA1, ZNF277, RETREG1, PIK3C2B, ZNF385A, GPR17, DMD, VASP, SH3BP1, MTHFD1L, RAB11FIP4, FLCN, ANKRD30BL, WWOX, MT-ND3, TPST2, MBD5, WDR59, CLEC5A, PPP3CB, LGR6, AMPD3, AHSA1, CHL1, LIMD2, RASD1, SLC8A3, WBP1L, HSP90AA1, GPR68, HMOX2, RFLNB, BANK1, TNFRSF10A, LCN6, NT5DC2, ZNF559, ZNF649, GSTP1, TUBA4A, CEP112, ZCCHC24, MPO, HSPA9, CXCL8, MEGF6, EVI2A, TSEN15, PRR7, TUBA1C, NKD2, CORO1C, TLE4, MT-CYB, ALDH16A1, KAT6B, PPP1CA, ZNF33B, DRAXIN, PTPN7, FANCL, ARHGEF9, LPCAT1, TFDP1, HHEX, RASAL1, CD52, PSME4, KIAA0040, LPGAT1, BIRC6, FSCN1, S100A1, DBNDD1, SLC37A4, DDR1, PLK2, GPT2, ETS1, BAZ2B, AK7, FBXW7, CD34, RASSF7, CD37, F13A1, VDAC1, CDYL, POLR2L, IFT81, PTPRK, SBK1, FNIP1, CEP85, PLXNB2, ALDH5A1, GINS3, CSRP2, ICOSLG, SCART1, IQSEC1, SLCO2B1, TXLNB, ZNF594, LIMS2, OSR2, KLF13, TNK2, DPY19L3, BCKDK, DOK4, CDK2AP1, CNPPD1, IER5, IRAG1, PKM, TRABD, ELK3, NCOR2, ZNF529, TRIM8, GSN, MT1X, CMTM4, MEF2C, RAPGEF3, POU4F1, SAMD1, ETS2, GATAD1, MCF2L2, LITAF, PLEC, SCARB1, XPOT, PXDN, ZMAT1, TK1, RNF152, COG5, TMEM135, S100A4, MAP2K1, VAT1, CELSR3, ZNF254, THSD7A, SAMHD1, DENND5B, RGS14, PPM1F, DCTPP1, DENND3, HOMER2, MT-ND2, GNG7, ZNF780B, PFKL, GRAMD4, SRSF2, ZNF70, LSM7, CTSH, HLX, ZMYND11, MYL4, SCMH1, MFGE8, MKNK2, TLL2, ARHGAP29, ABCC4, CUEDC1, TRIP12, LCK, BCL9L, FGGY, SBF1, ZNF577, ATP13A2, UBE2E2, EFNB1, INO80C, LGALS1, GBE1, SELENOW, TNFAIP3, CMTM3, ADCY7, IER2, JUND, GBA3, BHLHE40, CALR, GATA3, FAM43A, MED14, MYO7B, FMNL3, IFITM1, ACD, SEMA6A, RPS6KA1, ALPK1, CSRP1, SLC27A3, PACSIN1, MYLK2
Column: oncotarget-07-73769-s008.xlsx-Supplementary_table_8-Unnamed_1
Caption: significant changes for 367 transcripts (241 up- and 126 down-regulated; adj. p-value<0.05; Figure 4B; **Supplementary Table S7**)

Genes (59): KIF20A, KLF11, IER5, CDR2, CD82, NFKBIZ, ISM1, ATF6B, FAM111B, LCMT2, ZBTB21, KHDRBS3, FBXO5, GLYCTK, EVI2A, ERGIC1, USF2, IGHMBP2, LBHD1, ALDH5A1, CD99L2, DCLRE1A, ACAA2, DEPP1, MVB12B, SLC25A6, JPH2, POU2F2, RASSF1, ATP1A3, DYM, STK10, ZNF675, PCDH9, DOCK11, PGM1, SUMF2, HADHA, BTG2, TNK2, EIF4B, PSD4, GNG7, GIMAP6, MICA, EIF2D, RASD1, B4GALT1, RGS2, CDCA5, NPPC, HJURP, SCAF4, RBM15, TCF23, GRAMD1A, JUNB, LAMP5, ESR1
Column: oncotarget-07-73769-s007.xlsx-Supplementary_table_7-Supplementary_Table_6_Significantlly_differentially_expressed_genes_upon_lnc-NKX2-3-1_knockdown
Caption: the expression of 75 transcripts (43 up- and 32 down-regulated; adj. p-value<0.05; Figure 4B; **Supplementary Table S6**)

Genes (60): SLC25A6, USF2, CDR2, TNK2, ACAA2, B4GALT1, STK10, ZBTB21, EVI2A, PSD4, MVB12B, GLYCTK, DOCK11, ESR1, CD82, SUMF2, GNG7, ATP1A3, CD99L2, ZNF675, GRAMD1A, ALDH5A1, PGM1, RBM15, FBXO5, IGHMBP2, IGL, PCDH9, JUNB, RASD1, KLF11, HADHA, NFKBIZ, ATF6B, GIMAP6, LAMP5, RASSF1, KIF20A, DCLRE1A, EIF2D, EIF4B, POU2F2, BTG2, HJURP, DYM, FAM111B, KHDRBS3, ERGIC1, CDCA5, SCAF4, IER5, NPPC, DEPP1, JPH2, RGS2, LBHD1, ISM1, TCF23, MICA, LCMT2
Column: oncotarget-07-73769-s007.xlsx-Supplementary_table_7-Unnamed_1
Caption: the expression of 75 transcripts (43 up- and 32 down-regulated; adj. p-value<0.05; Figure 4B; **Supplementary Table S6**)

Paper: PMC5342012
